Source: Rummagene, which extracts columns of genes from supplementary tables. Genes are given as human symbols even where the study used another organism, and not in the table's order.

Genes (334): ABCA1, ABCB5, ABCC1, ABLIM2, ADAM33, ADAMTS9, ADRA1B, AGXT2, AHNAK2, AKR1B1, AMOTL1, ANKDD1B, ANKRD6, ANO6, ANPEP, ANXA1, ANXA11, ANXA7, ANXA8, APBB2, APOLD1, ARAP3, ARHGAP24, ARHGAP27, ARHGEF10L, ARHGEF4, ASAH1, ATF3, ATP6V0D2, BACE2, BACH2, BBS5, BCAS1, BCL2A1, BEST1, BHLHE40, BNIP3, BRSK1, BTG2, C17orf58, C1QTNF4, C1orf216, C4orf54, CA13, CA2, CABLES2, CARD10, CASS4, CAV2, CBFA2T3, CBX7, CCDC57, CCDC82, CCL3, CCL4, CCL5, CCR2, CDH2, CDK15, CEBPD, CELSR1, CHL1, CHST3, CLDN5, CLEC5A, CMPK2, COL13A1, COLEC12, COQ8A, CPED1, CRIP2, CSF1R, CSF2RB, CSMD2, CSPG4, CSTA, CTSA, CTSD, CTSK, CTSZ, CXCR1, CXCR4, CYB561A3, CYP1B1, CYP27C1, CYP3A4, CYP4V2, DDIT4, DMBT1, DNAAF11, DNAH10, DNAI3, DNASE2B, DUSP4, EDNRB, EGLN3, ELN, ENO2, ENTPD2, ERG, ETV6, FAM81A, FBXO48, FCGBP, FGL2, FGR, FICD, FLT1, FNIP1, FNIP2, FOS, FOXO3, FOXO6, FRMD4B, FRMPD4, GAL3ST2, GALNS, GALNT17, GDPD5, GLIPR1, GLRX, GLUL, GNG10, GPAT3, GPM6B, GPNMB, GPR132, GPR137C, GPR149, GPR183, GPR34, GPRC5B, GREB1, GSTA3, H3C10, HAVCR1, HBP1, HECW2, HIF1A, HOPX, HRH3, HSPA5, HSPA8, HTR1B, HTRA1, IBSP, ID3, IER5L, IFNGR1, IGSF1, IL12B, IL13RA2, IL1B, INF2, INHBA, IQGAP3, ISM1, ISYNA1, ITGB3, JAG2, JUN, KCNK5, KIAA0513, KIAA1671, KLF15, KLHL25, KLHL40, KLHL6, LAMA3, LDB2, LGMN, LIF, LILRA6, LIMK1, LNX2, LPAR3, LPAR5, LPL, LRRC15, MAF, MAFG, MAMDC2, MAP2K6, MARCO, MCOLN2, MCOLN3, MELTF, MFSD2B, MGLL, MKNK2, MLKL, MLLT6, MMEL1, MMP1, MMP27, MMP9, MMRN2, MTTP, MXD3, MYBPC3, MYLIP, MYLK2, NAGA, NBEAL2, NEDD9, NEU4, NEURL2, NEUROD1, NLGN4Y, NPL, NPTN, NR4A2, NR4A3, NRCAM, NRN1, NTRK2, OPHN1, P2RY14, P2RY8, P3H4, PAK5, PAPLN, PARP11, PCLO, PCMTD1, PCYT2, PDGFB, PDZRN3, PGLYRP2, PHLDA1, PHYHIPL, PIK3CD, PIK3R5, PJVK, PLA2G4B, PLA2G4E, PLAU, PLEKHM1, PLTP, PMEL, PPM1E, PPP1R3C, PRELID3A, PRKG2, PRMT2IP, RAB17, RAB29, RASGEF1B, RASGRF1, RASGRP3, RASSF6, RERG, RETREG1, RGS1, RGS7, RHOB, RHOU, RIMBP2, RIPK2, RIPOR2, S1PR3, SACK1F, SCD5, SCEL, SCIN, SCN4A, SDCBP, SEMA7A, SERPINB10, SESN2, SH3RF2, SHISA6, SHROOM3, SHTN1, SLC16A3, SLC17A5, SLC1A6, SLC25A48, SLC37A1, SLC43A2, SLC46A2, SLC46A3, SLC48A1, SLC6A6, SLCO2B1, SLIT2, SPNS2, SPP1, SPRY3, SPRY4, SPTBN5, SRC, STEAP4, STX3, SUCNR1, SULT2B1, SYNPO2L, TACR3, TASOR2, TBX6, TCAP, TCP11X2, TESK1, TGM4, TIFA, TIMP3, TIPE3, TJP3, TLE2, TLR5, TM4SF1, TM4SF19, TMC3, TMED3, TMEM116, TMEM132E, TMEM140, TMEM179, TNFRSF18, TNIP1, TPPP, TRAF3IP2, TRIM2, TRPM1, TSPAN13, TUBB1, TXK, UBALD1, UGT2A2, UPP1, VWDE, YPEL1, ZC3H11A, ZNF395
Column: mmc6.xlsx-Sheet1-Unnamed_18

Genes (1180): ABCA1, ABCA4, ABCB5, ABCC3, ABCC5, ABHD12, ABLIM2, ABRA, ABTB1, ACAD10, ACADSB, ACKR2, ACOD1, ACP5, ACP6, ACSBG2, ACSS2, ADAM28, ADAM33, ADAM8, ADAMTS10, ADAMTS9, ADAP2, ADCK2, ADGRB2, ADGRV1, ADORA2B, ADRA2A, AHNAK2, AKAP12, AKAP6, AKR1B10, AKT3, ALAS1, ALCAM, ALDH1A3, ALDH1L2, ALG13, ALKBH3, ALKBH4, ALPK2, ALPK3, ALS2CL, ANKLE1, ANKMY1, ANKRD13B, ANKRD28, ANKRD31, ANKS6, ANO1, ANO6, ANO9, ANPEP, ANXA11, ANXA13, ANXA7, ANXA8, AOPEP, AOX1, APBB1IP, APBB2, APCDD1, APCDD1L, APOA5, APOLD1, APTX, ARAP2, ARAP3, ARFGEF1, ARHGAP19, ARHGAP29, ARHGAP30, ARHGAP32, ARHGAP6, ARHGEF28, ARHGEF38, ARID5B, ARL10, ARL2BP, ARL4A, ARRDC4, ASAP1, ASB1, ASB2, ATF3, ATG13, ATG4B, ATP2A3, ATP6V0A4, ATP6V0D2, ATP6V1C2, AWAT1, B3GNT9, B4GALNT3, B4GALT6, B9D1, BACE2, BACH1, BACH2, BCAN, BCAS1, BCL2A1, BCL2L10, BCL2L14, BEST1, BHLHA15, BHLHE23, BHLHE40, BLOC1S2, BLVRA, BRSK1, BST1, BTG2, C12orf57, C1QA, C1QB, C1QC, C1QL1, C1QTNF4, C1orf116, C1orf198, C1orf216, C4orf54, C6orf58, C8orf48, C9orf72, CABP5, CACNA1C, CACNB2, CAMK1D, CAMK2A, CAPN6, CAPN9, CARD10, CARD11, CARMIL1, CARNS1, CASP2, CASTOR1, CAV2, CBARP, CBFA2T3, CBL, CBS, CCDC146, CCDC181, CCDC28A, CCDC57, CCDC82, CCL3, CCL4, CCL5, CCN1, CCND3, CCNG2, CCR5, CCR9, CD109, CD248, CD38, CD63, CDC42BPB, CDC42EP4, CDCA7, CDH1, CDH2, CDH23, CDK15, CDK5R1, CDKL1, CDKN1A, CDKN1C, CDKN2B, CEBPB, CEBPD, CELSR1, CEP95, CES1, CFAP221, CFAP251, CFAP418, CFAP99, CH25H, CHAC1, CHL1, CHMP4C, CHN2, CHODL, CHRNB4, CHST13, CIDEC, CIMAP1A, CISH, CLCF1, CLDN5, CLIP2, CLIP4, CLMP, CMPK2, CMTM6, CMTM7, COA6, COL15A1, COL18A1, COL25A1, COL27A1, COL28A1, COL9A2, COL9A3, COLEC12, COLQ, COQ2, COQ8A, CPA2, CPA6, CPB2, CPEB1, CPEB2, CPED1, CPNE8, CRB2, CREB5, CREM, CRIP1, CRLF2, CRYBB3, CSF1, CSF1R, CSF2RB, CSMD2, CSPG4, CSRNP1, CSRNP2, CST7, CSTA, CSTB, CTBP2, CTSA, CTSK, CTSV, CUBN, CXCL12, CXCR1, CYP1B1, CYP2J2, CYP3A4, CYP3A5, CYP4F11, CYSLTR1, CYTH4, DAAM1, DAGLB, DAPK2, DAW1, DCT, DDB2, DDIT4, DENND4C, DIO2, DISP2, DIXDC1, DMBT1, DMRTA2, DNAAF11, DNAH9, DNAI1, DNAI3, DNAJA1, DNAJC12, DNAJC28, DNASE1L3, DNM3, DNMT3B, DOCK10, DOCK2, DOCK5, DONSON, DRC3, DSCAM, DTL, DUSP1, DUSP10, DUSP11, DUSP12, DUSP15, DUSP16, DUSP3, DUSP5, DUSP7, DUSP8, DYNC1I1, DYNLT2, E2F8, ECE2, ECHDC1, EDA2R, EDNRB, EEF1AKMT1, EEIG2, EFHC1, EFNB2, EGLN3, EGR1, EGR2, EGR3, EIF2AK3, ELL, ELN, ELOVL7, EMP1, ENC1, ENHO, ENO2, ENTPD1, ENTPD2, EPGN, EPHA2, EPHA4, EPHX3, EPS8L3, ESYT3, ETNK2, ETV4, EVA1C, EXOC3L2, EXOC6, EXTL2, FABP4, FABP5, FABP9, FAM107B, FAM110A, FAM13A, FAM181A, FAM20A, FAM53A, FAM78A, FANCF, FAS, FBLN2, FBXL7, FBXO2, FBXO32, FBXO44, FBXO48, FBXO8, FCGBP, FCN2, FGB, FGD3, FGD5, FGF14, FGF2, FGL2, FHIP1A, FILIP1L, FKBPL, FLOT2, FLT1, FN1, FNIP1, FNIP2, FOSL2, FOXO3, FOXO6, FRMD4A, FRMD4B, FRMPD4, FRRS1L, FSTL3, FYCO1, FYN, G0S2, GAB1, GAB2, GABARAPL1, GADD45G, GADL1, GAL3ST2, GALNS, GAS1, GCFC2, GCGR, GDF15, GFOD1, GGT5, GHR, GIN1, GINS1, GINS2, GJC3, GLIPR1, GLIS1, GLP2R, GLRX, GLT8D1, GMIP, GNAS, GNG10, GNG12, GNRHR, GPATCH3, GPM6B, GPNMB, GPR132, GPR137C, GPR146, GPR149, GPR162, GPR183, GPR68, GPR75, GPRC5B, GPRIN2, GPX3, GRIP1, GSDMA, GSKIP, GSTA3, GTPBP8, GUCY1A2, GZMA, H1-5, H2AC20, H3C10, HACD4, HAPLN2, HARBI1, HAS2, HBEGF, HBP1, HCK, HCLS1, HCN2, HELZ2, HEPHL1, HES4, HHATL, HHLA2, HIP1, HIVEP1, HIVEP2, HIVEP3, HK2, HMGA2, HMGCS2, HMOX1, HMX3, HNMT, HOMER3, HPGDS, HPSE2, HRH3, HSPA13, HSPA8, HTR1B, HTR4, HTR7, HTRA1, HYAL1, HYAL2, HYDIN, HYLS1, IBSP, ID4, IER5L, IFIT5, IFITM5, IFRD1, IFT43, IFT54, IFT81, IGFBP2, IGFBP3, IGSF1, IGSF11, IKZF1, IL16, IL17C, IL17D, IL1R1, IL1R2, IL21R, IL2RA, IL2RB, IL4I1, IMPA2, INF2, INHBA, INPP4B, INPP5D, INSRR, INSYN2A, IPCEF1, IQCC, IRF9, ISM1, ISYNA1, ITGA1, ITGA3, ITGA5, ITGA8, ITGAV, ITGB3, ITGB8, ITM2C, ITPRID2, JAG2, JCAD, JPH1, JPH2, JUN, JUND, JUP, KATNAL2, KATNB1, KCNB2, KCNG2, KCNJ2, KCNK5, KCTD12, KCTD15, KDR, KIAA0513, KIAA1217, KIAA1671, KIF24, KITLG, KLF1, KLF15, KLF2, KLF4, KLF5, KLF6, KLF9, KLHL11, KLHL25, KLHL40, KLHL6, KLHL9, KLK15, KRT23, LAMA3, LAMB2, LAMB3, LAMC2, LDB2, LDB3, LGALS3, LGR5, LHFPL1, LHFPL2, LIF, LILRA2, LILRB4, LIMD2, LIMK1, LIMS2, LIPA, LIPG, LIPT2, LITAF, LMBR1L, LMO2, LMTK1, LNX2, LOC102724197, LONRF2, LPAR2, LPAR3, LPL, LRGUK, LRP2BP, LRP8, LRRC18, LRRC39, LRRC45, LRRC58, LRRC70, LRRC75A, LRRC75B, LRRC8B, LRRN1, LY86, LYN, LZTS3, MADCAM1, MAF, MAFB, MAFF, MAMDC2, MAP1LC3B, MAP2K6, MAP3K21, MAP3K7CL, MAP3K8, MAPK12, MAPK13, MAPK15, MARCKSL1, MATK, MATN2, MBP, MCAM, MCAT, MCF2L2, MCL1, MCOLN2, MCTP2, MED31, MEF2D, MEP1B, METAP1D, METTL27, MFSD2A, MFSD2B, MGAT3, MGLL, MGME1, MID1IP1, MIGA2, MKNK2, MKX, MLKL, MLLT6, MLPH, MLXIPL, MMD2, MMP1, MMP10, MMP2, MMP27, MMP7, MMP9, MMRN2, MNX1, MPEG1, MPO, MRC1, MSC, MSRB1, MTHFS, MTSS2, MTTP, MUC4, MXI1, MXRA8, MYB, MYLIP, MYLK2, MYLK3, MYO1B, MYO1E, MYO3A, MYO5A, MYO5C, MYOM1, NABP1, NACC2, NAT9, NAV2, NBEAL2, NBL1, NCBP2, NCF2, NCKAP1L, NCOA4, NCS1, NDEL1, NDRG1, NECTIN4, NEIL2, NEK8, NEMP2, NES, NEU2, NEU4, NEURL1B, NEURL2, NEUROD1, NFATC1, NFE2, NFKBIA, NFKBIZ, NHLRC1, NHSL1, NHSL2, NHSL3, NIBAN1, NIBAN2, NINJ1, NIPAL1, NKX2-3, NKX3-2, NLGN1, NOG, NOS2, NOTUM, NOXO1, NPL, NPPA, NPTN, NR1H4, NR2F2, NR4A1, NR4A2, NR4A3, NR5A2, NRARP, NSUN3, NT5E, NT5M, NUGGC, NYX, OASL, OBSCN, OCA2, OCSTAMP, OGFRL1, OIT3, OPHN1, OPRM1, OR14C36, ORMDL3, OSBPL5, OSER1, OSGIN1, OSTN, OTOA, OTOF, OTUD1, OVCH2, P3H4, PACS2, PALLD, PAPLN, PAPSS2, PAQR7, PCDH10, PCDH11X, PCDH15, PCDH18, PCDH19, PCDH8, PCLO, PCSK1, PCYT1B, PDCD1LG2, PDE1A, PDE1B, PDE4B, PDE8A, PDGFB, PDGFRB, PDK4, PDZD2, PELI2, PEX11A, PFKM, PGAP4, PGAP6, PGBD5, PHETA1, PHGDH, PHLDA1, PHLDA2, PHLPP1, PHYH, PHYHIPL, PID1, PIEZO2, PIF1, PIK3AP1, PIK3CD, PIK3IP1, PIK3R6, PIM1, PIM3, PIWIL1, PJVK, PKD2L1, PKIB, PKIG, PLA2G4B, PLA2G4E, PLAAT1, PLAU, PLB1, PLCB2, PLCL1, PLD3, PLEK, PLEKHA2, PLEKHG1, PLEKHM3, PLEKHO2, PLK2, PLK3, PLPP1, PLTP, PLXNA1, PLXNB2, PMEL, PMEPA1, PNPLA8, PNRC1, PODXL, POF1B, POLQ, PPARG, PPM1A, PPP1R3B, PPP1R3C, PPP1R3G, PPP2R2C, PRDM1, PRDM10, PRDM8, PRICKLE2, PRIMA1, PRKCD, PRKCH, PRKCQ, PRKCZ, PRKD3, PRKG2, PRKX, PRLHR, PRMT2IP, PROSER2, PSAP, PTGDR, PTGER2, PTGER4, PTGES2, PTGS2, PTPN3, PTPN5, PTPN7, PTPRE, PTPRK, PTPRO, PTPRS, PUSL1, PXDC1, PYGB, RAB30, RAB32, RAB37, RAB38, RAB40B, RAC2, RAI2, RAMP3, RAPGEF3, RAPGEF4, RASA3, RASAL2, RASD1, RASGEF1A, RASGEF1B, RASGEF1C, RASGRF1, RASGRP3, RASSF6, RB1CC1, RCSD1, RDH10, RECQL5, RELL1, RELT, RESF1, RETREG1, RFT1, RGCC, RGS1, RGS10, RGS13, RGS18, RGS19, RGS3, RGS4, RGSL1, RHBDD1, RHOB, RHOC, RHOD, RHOQ, RHOU, RIMBP2, RIN3, RIPK2, RMDN2, RNASE6, RNF145, RNF157, RNF182, RNF19B, RNF213, RNF24, ROR1, RPA2, RPAIN, RPGRIP1L, RPS6KA1, RPS6KA5, RRAD, RRM2, RSPH1, RUNX1, RUNX2, RXFP1, SAMD4A, SAMSN1, SAT1, SBSPON, SCD, SCD5, SCEL, SCG2, SCIN, SCLT1, SCN4A, SCN5A, SCNN1A, SDC2, SELP, SEMA3A, SEMA4C, SEMA7A, SERINC1, SERPINB10, SERPINI1, SERTAD2, SESN3, SFXN3, SGK1, SGPP2, SH2D1B, SH2D6, SH3BP2, SH3BP4, SH3GL3, SH3PXD2A, SH3PXD2B, SH3RF2, SHANK3, SHROOM3, SHTN1, SIDT1, SIK1, SIRPA, SIRT5, SIX3, SLC11A1, SLC12A4, SLC13A3, SLC15A5, SLC16A3, SLC1A6, SLC22A23, SLC26A2, SLC27A1, SLC28A3, SLC2A11, SLC2A14, SLC2A5, SLC35E4, SLC35F3, SLC37A1, SLC38A2, SLC38A3, SLC43A2, SLC46A3, SLC49A3, SLC5A7, SLC66A1, SLC6A17, SLC6A5, SLC6A8, SLC7A7, SLC9A2, SLC9A9, SLC9B2, SLCO2B1, SLIT2, SMIM18, SMOC1, SMOX, SMPDL3B, SMPX, SNCB, SNX33, SOCS2, SOCS3, SORBS1, SORBS3, SOX10, SPATA13, SPECC1, SPINT1, SPIRE1, SPNS3, SPP1, SPRY1, SPRY2, SPRY3, SPRY4, SPTBN2, SQOR, SQSTM1, SRC, SREBF1, SSTR4, ST3GAL1, ST6GALNAC2, STC2, STEAP1, STEAP4, STK32C, STMN1, STX2, STX3, STYK1, STYXL1, SULF1, SULT2B1, SUSD1, SVOPL, SYCP3, SYDE2, SYK, SYNC, SYNE1, SYPL1, TACC1, TACR3, TAMALIN, TANC2, TBX6, TCAP, TCIRG1, TCP11X2, TDRD15, TEC, TEDC1, TEKT5, TEN1, TENT5D, TESK1, TET3, TEX9, TFEC, TGFBI, TGFBR2, TGM4, TGM5, THEMIS2, THSD7A, THUMPD2, THY1, TIMP3, TIMP4, TIPE1, TJP3, TLCD2, TLCD5, TLE3, TLE4, TLR2, TLR3, TLR5, TLR7, TM4SF19, TMCC3, TMCO4, TMED3, TMEM116, TMEM132C, TMEM154, TMEM158, TMEM17, TMEM179, TMEM229B, TMEM278, TMEM42, TMEM61, TMEM63B, TMEM71, TMEM8B, TMT1A, TMTC1, TNC, TNFAIP3, TNFAIP6, TNFRSF18, TNFSF11, TNFSF13B, TNFSF15, TNFSF8, TNIP1, TNIP3, TNS1, TOM1L2, TP53INP2, TPST2, TPTE2, TRAF3IP2, TRAF3IP3, TREM2, TRIB1, TRIB2, TRIM54, TRIP11, TRMT13, TRPM5, TRPS1, TSEN54, TSPAN15, TSPAN8, TTF2, TTLL2, TTYH3, TUBA1A, TUBB1, TUBB2B, TXK, UBALD1, UBE2H, UBTD2, UGCG, UGP2, UGT2A2, ULK1, UMOD, UMODL1, UNC13B, UNC13D, USP18, USP53, VCL, VIM, VIP, VWA1, VWDE, WASF3, WDFY4, WDPCP, WDR19, WFDC1, WIPF3, WIPI1, WIPI2, WNK2, WNT5B, WNT9A, WWTR1, XKR6, XRCC5, XYLT1, YBX3, YPEL1, YPEL2, YPEL5, ZAP70, ZBTB21, ZBTB40, ZDHHC1, ZDHHC12, ZDHHC4, ZFAND2A, ZFP36L1, ZFP92, ZFPM1, ZNF217, ZNF366, ZNF385B, ZNF503, ZNF516, ZPLD1
Column: mmc6.xlsx-Sheet2-Unnamed_18

Genes (2223): AACS, AARSD1, AATF, ABCA1, ABCA2, ABCB1, ABCC5, ABHD12, ABHD8, ABLIM2, ABRA, ABRAXAS1, ABTB1, ABTB2, ACACB, ACAD10, ACADM, ACADSB, ACAP3, ACBD7, ACKR2, ACLY, ACOD1, ACOT11, ACOT13, ACP5, ACP6, ACSS2, ACSS3, ACTN1, ACVR2B, ADA, ADAM33, ADAM8, ADAMTS10, ADAMTS17, ADAMTS8, ADAMTS9, ADAMTSL3, ADAP1, ADAP2, ADAR, ADAT2, ADCK1, ADCK2, ADCY2, ADGRB3, ADGRF5, ADGRG5, ADH1C, ADH6, ADI1, ADM2, ADORA2B, ADPRH, ADPRM, ADRA2A, ADTRP, AFAP1L1, AFF1, AGBL1, AGBL3, AGPAT3, AGRN, AGXT2, AHNAK2, AIF1L, AIFM2, AIFM3, AK2, AK4, AKAP12, AKAP13, AKAP6, AKAP7, AKAP9, AKR1A1, AKR1B10, AKR1E2, AKT3, ALAS1, ALB, ALCAM, ALDH1A1, ALDH1A3, ALDH1L2, ALDH5A1, ALDH9A1, ALG6, ALKBH8, ALOX5, ALPK2, ALPK3, ALS2CL, AMER1, AMN1, AMOT, AMPD3, ANGEL1, ANGPT1, ANGPTL2, ANKLE1, ANKMY1, ANKRD1, ANKRD13B, ANKRD28, ANKRD29, ANKRD40, ANKS6, ANO1, ANO6, ANO8, ANO9, ANPEP, ANTXR2, ANXA11, ANXA13, ANXA4, ANXA7, AOAH, AOPEP, AOX1, AP1S2, APBB1IP, APBB2, APOA4, APOA5, APOLD1, APPL2, APTX, AQP1, AQP12A, AQP3, ARAP2, ARAP3, ARC, AREG, ARFGEF1, ARG2, ARHGAP10, ARHGAP15, ARHGAP19, ARHGAP26, ARHGAP30, ARHGAP32, ARHGAP6, ARHGEF11, ARHGEF28, ARHGEF38, ARHGEF4, ARID3A, ARID5B, ARL10, ARL16, ARL2BP, ARL4C, ARL5A, ARL8A, ARMC3, ARRB1, ARSH, ASAP1, ASAP3, ASB1, ASB2, ASB9, ASCL2, ASPHD1, ASRGL1, ASS1, ASXL1, ASXL3, ATAD2B, ATF3, ATG4B, ATP10D, ATP11A, ATP2A3, ATP5MF, ATP6V0A4, ATP6V0D2, ATP6V1C2, ATP6V1E1, ATP6V1G1, ATP6V1H, ATP8A1, ATP8B3, ATPAF1, AWAT1, AXIN2, AXL, AZIN2, B3GNT9, B4GALNT3, B4GALT6, B4GALT7, B9D1, BACE2, BACH1, BACH2, BBS10, BBS7, BCAN, BCAS1, BCL2A1, BCL2L10, BCL2L14, BCO2, BCR, BDKRB1, BDNF, BHLHA15, BHLHE23, BHLHE40, BKGD, BLOC1S2, BLOC1S6, BMP2, BMPR2, BPHL, BRAT1, BRSK1, BSG, BST1, BTG2, BTK, C11orf97, C12orf57, C15orf40, C1QA, C1QB, C1QC, C1QL1, C1QTNF4, C1R, C1orf116, C1orf198, C1orf216, C1orf232, C2CD3, C2orf76, C4orf54, C6orf58, C8orf48, C9orf72, CA4, CAAP1, CAB39L, CABLES2, CABP5, CACNA1C, CACNA1D, CACNB2, CACNB4, CACNG5, CADM3, CALD1, CAMK1D, CAMK1G, CAMK2A, CAMKK1, CAMKMT, CAP2, CAPN9, CARD11, CARD9, CARMIL1, CARNS1, CASKIN2, CASP2, CASP6, CASS4, CAST, CASTOR1, CASZ1, CAV2, CAVIN2, CBL, CBS, CBX2, CBX7, CCDC102A, CCDC146, CCDC171, CCDC181, CCDC183, CCDC191, CCDC28A, CCDC57, CCDC59, CCDC82, CCDC92B, CCL20, CCL3, CCL4, CCL5, CCN1, CCNB3, CCND3, CCNG2, CCNI2, CCR2, CCR4, CCR5, CCR9, CD109, CD14, CD163, CD180, CD1B, CD1C, CD2AP, CD300LG, CD38, CD44, CD48, CD63, CDC123, CDC42BPB, CDC42EP4, CDCA7, CDH1, CDH12, CDH17, CDH2, CDH23, CDH3, CDIP1, CDK15, CDK5RAP1, CDK6, CDKN1A, CDKN1C, CDKN2B, CEBPB, CEBPD, CEL, CELA2A, CELSR1, CENPF, CENPX, CEP164, CEP250, CEP63, CEP70, CEP89, CEP95, CERS6, CERT1, CES1, CETN1, CETN2, CFAP100, CFAP221, CFAP410, CFAP74, CFAP97, CFDP1, CGAS, CH25H, CHAC1, CHAF1B, CHD1L, CHGA, CHIC2, CHL1, CHMP4C, CHN2, CHRNB2, CHRNB4, CHST13, CHST2, CIDEC, CISH, CITED2, CITED4, CLBA1, CLCF1, CLDN5, CLDN9, CLIP4, CLMN, CLMP, CLOCK, CLTCL1, CLU, CLYBL, CMC2, CMKLR1, CMPK2, CMTM6, CMTM7, CMTR2, CNGA3, CNGA4, CNKSR1, CNNM1, COA6, COL12A1, COL15A1, COL18A1, COL25A1, COL27A1, COL28A1, COL4A1, COL4A2, COL4A3, COL5A2, COL9A2, COL9A3, COLEC12, COLQ, COMMD1, COQ2, COQ8A, CORO1C, COX20, CPA2, CPA6, CPAMD8, CPB2, CPEB1, CPEB2, CPEB3, CPED1, CPLX3, CPNE2, CPNE8, CPT2, CPTP, CPXM1, CR1, CRACDL, CREB5, CREM, CRIP1, CRIP2, CRISPLD2, CRLF1, CRLF2, CRLF3, CRYBB3, CRYZL1, CSF1, CSF1R, CSF2, CSF2RA, CSF2RB, CSF3, CSMD2, CSMD3, CSPG4, CSRNP1, CSRNP2, CSRP3, CST7, CSTA, CSTB, CTHRC1, CTNNBL1, CTNND1, CTSA, CTSK, CTSL, CTSV, CTTNBP2NL, CUBN, CX3CL1, CXCL12, CXCR1, CYB5D2, CYBA, CYBB, CYP1B1, CYP26B1, CYP27A1, CYP27C1, CYP2J2, CYP3A4, CYP3A5, CYP4F11, CYP51A1, CYSLTR1, CYTH4, DAAM1, DAAM2, DAB2, DACH1, DAGLB, DAPK2, DAPP1, DAW1, DBNDD2, DCAF4, DCLK3, DCLRE1A, DCLRE1C, DCN, DCT, DDAH1, DDB2, DDIT4, DDX11, DDX31, DELE1, DENND2D, DENND6A, DEPDC1, DEPDC1B, DES, DGAT2, DGCR6, DGKB, DGKG, DGLUCY, DHCR24, DHCR7, DHRS7C, DHX34, DIAPH2, DIO2, DIO3, DISP2, DIXDC1, DLGAP1, DMBT1, DMBX1, DMRTA2, DNA2, DNAAF11, DNAAF4, DNAAF5, DNAAF9, DNAI1, DNAI3, DNAJA1, DNAJC28, DNAL1, DNASE1L3, DNM3, DNMT3B, DOCK10, DOCK11, DOCK2, DOCK5, DOCK8, DOK1, DONSON, DPEP1, DPH6, DPP4, DPY19L1, DPY19L4, DRAXIN, DSCAM, DST, DTL, DTNBP1, DTX2, DTYMK, DUOX2, DUS2, DUSP1, DUSP10, DUSP11, DUSP12, DUSP15, DUSP16, DUSP19, DUSP21, DUSP3, DUSP5, DUSP6, DUSP7, DUSP8, DYNC2I2, DYNLT2, DZIP1, E2F7, E2F8, ECE2, ECHDC1, EDA2R, EDN3, EDNRB, EEF1AKMT1, EEFSEC, EEIG2, EFHC1, EFNB2, EFR3B, EGLN3, EGR1, EGR2, EGR3, EIF2AK3, EIF2B4, EIF4E3, ELFN2, ELN, ELOVL7, ELP3, EMCN, EME1, EME2, EMP1, EMP2, ENC1, ENDOG, ENKD1, ENO2, ENOX1, ENPP3, ENTPD1, ENTPD2, ENTPD3, ENTPD6, EOGT, EPGN, EPHA2, EPHA4, EPHA5, EPHA7, EPHX3, EPS8L3, ERAP1, ERICH1, ESYT3, ETFBKMT, ETFDH, ETNPPL, ETV4, ETV7, EVA1C, EVI2A, EVL, EXOC3L2, EXOC6, EXOSC7, EXTL2, F8, FAAP20, FABP4, FABP5, FABP9, FADS1, FADS2, FAHD1, FAIM, FAM107A, FAM110A, FAM13A, FAM171B, FAM174B, FAM180B, FAM181A, FAM184A, FAM20A, FAM78A, FAN1, FAR2, FAS, FASLG, FASTKD1, FASTKD2, FBLN2, FBLN5, FBN2, FBP2, FBXL4, FBXL7, FBXL8, FBXO2, FBXO32, FBXO44, FBXO48, FBXW5, FCGBP, FCHSD2, FCN2, FDFT1, FDPS, FER1L6, FERRY3, FES, FGD3, FGD4, FGD5, FGD6, FGF14, FGFBP1, FGFR1, FGFR3, FGL2, FHAD1, FHIP1A, FHL5, FIGNL1, FILIP1L, FJX1, FKBP15, FKBP5, FKBPL, FLI1, FLOT2, FLRT2, FLT1, FLVCR2, FMNL2, FNBP1, FNDC5, FNIP1, FNIP2, FOSL2, FOXJ1, FOXO3, FOXO6, FOXP2, FRA10AC1, FRMD4A, FRMD4B, FRMD6, FRMPD4, FRRS1L, FSTL3, FTH1, FYB1, FYCO1, FYN, FZD1, FZD2, FZD3, G6PC2, GAB1, GAB2, GABARAPL1, GADD45A, GADD45B, GADD45G, GADL1, GAL3ST2, GALNS, GALNT12, GALNT17, GALNT18, GALNT6, GART, GAS1, GAS2L1, GAS2L3, GATB, GATD1, GBE1, GBP1, GCG, GCGR, GCLC, GCNT4, GDF11, GDF15, GEM, GFOD1, GGT5, GHR, GINS1, GINS2, GJA9, GJC3, GJD4, GLIPR1, GLIPR2, GLIS1, GLP2R, GLRB, GLRX, GLUD2, GLUL, GMIP, GNAI1, GNAI3, GNAS, GNAZ, GNB1L, GNB5, GNG10, GNG2, GNRH1, GNRHR, GP6, GPAT3, GPATCH3, GPHRA, GPM6B, GPNMB, GPR132, GPR137C, GPR146, GPR149, GPR158, GPR161, GPR171, GPR183, GPR34, GPR61, GPR65, GPR68, GPR75, GPRC5B, GPRC5C, GPRIN2, GPX1, GPX3, GPX7, GRAMD1B, GRHL2, GRIA4, GRIP1, GRK5, GRK6, GRM8, GSDMA, GSDME, GSG1, GSTA4, GSTCD, GSTT1, GSTZ1, GTF2E2, GTPBP8, GUCY1A2, GUK1, GXYLT1, GZMA, H1-10, H1-5, H3C10, HACD2, HACD4, HAND2, HAPLN2, HAS2, HBEGF, HBP1, HCK, HCLS1, HCN2, HDHD2, HECTD2, HEPHL1, HES1, HES4, HHATL, HIBADH, HIBCH, HINT1, HINT3, HIP1, HIVEP1, HIVEP3, HK2, HLA-DMA, HLCS, HMCES, HMCN1, HMG20A, HMGA2, HMGCS1, HMOX1, HMX3, HNF4A, HPGDS, HRAS, HRH3, HS3ST1, HSCB, HSD11B1, HSD17B11, HSD17B4, HSDL1, HSF2BP, HSF4, HSPA12A, HSPA13, HSPA2, HSPA8, HSPB7, HSPB9, HSPG2, HTATIP2, HTR1B, HTR1F, HTR2C, HTR4, HUS1, HYAL1, HYAL2, HYDIN, HYI, ICOSLG, ID4, IDI1, IER5L, IFI6, IFIT5, IFITM5, IFNA1, IFRD1, IFT38, IFT54, IFT81, IGF1R, IGF2, IGF2BP2, IGF2BP3, IGFALS, IGFBP2, IGFBP3, IGSF1, IGSF11, IGSF6, IGSF9B, IKBKE, IKZF1, IKZF3, IL10RA, IL12B, IL13RA2, IL16, IL17C, IL1B, IL1R2, IL1RAP, IL1RAPL2, IL21R, IL2RA, IL2RB, IL31RA, IL4I1, IL6R, IL7, IMMP1L, IMPA2, INF2, ING5, INHBA, INPP1, INPP4B, INPP5D, INPP5F, INSIG1, INTS8, INTU, IPCEF1, IQCC, IRF8, IRF9, IRS2, ISCU, ISLR2, ISM1, ISYNA1, ITGA3, ITGA5, ITGA7, ITGA8, ITGAD, ITGAV, ITGB3, ITGB5, ITGB8, ITIH6, ITM2C, ITPRID2, ITSN2, IVD, JCAD, JCHAIN, JPH1, JPH2, JUN, JUND, JUP, KANK3, KATNA1, KATNB1, KCNAB2, KCNB2, KCNE1, KCNE4, KCNG2, KCNH2, KCNH5, KCNJ15, KCNJ2, KCNK13, KCNK17, KCNK5, KCNMA1, KCNMB1, KCTD1, KCTD12, KCTD19, KCTD5, KDELR3, KDM1B, KDM7A, KDR, KIAA0408, KIAA0513, KIAA1217, KIAA1549, KIAA1671, KIAA1755, KIAA1958, KIF21B, KIF24, KIF2C, KITLG, KLF1, KLF15, KLF2, KLF5, KLF6, KLF9, KLHL10, KLHL11, KLHL13, KLHL25, KLHL36, KLHL38, KLHL40, KLHL5, KLHL6, KLHL9, KLK15, KNSTRN, KNTC1, KRT14, KRT23, LAMA2, LAMA3, LAMA5, LAMB2, LAMB3, LAMC2, LANCL2, LAPTM5, LARP1B, LAS1L, LASP1, LATS2, LCA5L, LCP1, LDB2, LDLRAP1, LEPR, LETM2, LFNG, LGALS3, LGALS8, LGMN, LGR5, LGR6, LHFPL2, LIAS, LIF, LILRA2, LILRB4, LIMA1, LIMD2, LIMK1, LIMS2, LIPA, LIPG, LIPT2, LITAF, LMBR1L, LMNB1, LMO2, LMOD3, LMTK1, LOC102724197, LONRF2, LPAR2, LPAR6, LPL, LRGUK, LRIT1, LRP4, LRRC15, LRRC18, LRRC45, LRRC47, LRRC59, LRRC70, LRRC75A, LRRC75B, LRRC8B, LRRK1, LSS, LTB4R, LUC7L3, LY86, LYN, LYZ, LZTFL1, LZTS2, LZTS3, MAB21L3, MADCAM1, MAFF, MAL, MALT1, MAMDC2, MAN1A1, MAN1C1, MANSC1, MAOA, MAP1B, MAP1LC3A, MAP1LC3B, MAP2K6, MAP3K12, MAP3K21, MAP3K6, MAP3K8, MAP9, MAPK11, MAPK12, MAPK13, MAPK15, MAPK4, MAPK8IP1, MARCKSL1, MATK, MATN2, MBD3, MBL2, MBP, MCAM, MCL1, MCM9, MCOLN2, MCTP2, MED21, MED31, MEF2C, MELTF, MEP1B, METAP1D, METTL18, METTL22, METTL25, METTL27, MEX3D, MFAP3L, MFAP5, MFSD2B, MGAT3, MGAT5, MGLL, MGME1, MICAL1, MID1IP1, MIDEAS, MIGA2, MIMS2, MINPP1, MIPEP, MIPOL1, MIS12, MITD1, MKNK2, MLKL, MLLT6, MLNR, MLPH, MLXIPL, MLYCD, MMAB, MMD2, MMP1, MMP10, MMP17, MMP2, MMP27, MMP7, MMP9, MMRN1, MMRN2, MMUT, MND1, MOB2, MOB3B, MOXD1, MPEG1, MPO, MPP2, MRC1, MRM1, MRNIP, MRPL51, MRPS10, MRPS7, MSH6, MSMO1, MSRB1, MTCH1, MTCL2, MTCL3, MTFR1L, MTHFS, MTMR1, MTMR11, MTR, MTRES1, MTSS2, MTTP, MTUS2, MUC4, MUC5AC, MVK, MXI1, MXRA8, MYB, MYCBPAP, MYCN, MYEF2, MYH7, MYLIP, MYLK2, MYLK3, MYO16, MYO1B, MYO1E, MYO1F, MYO3A, MYO5A, MYO5C, MYOM1, MZT1, NAALADL2, NABP1, NACA, NAGPA, NAT9, NATD1, NAV2, NAV3, NBEA, NBEAL2, NBL1, NCAPG, NCBP2, NCF2, NCF4, NCKAP1L, NCKAP5, NCOA4, NDEL1, NDRG1, NDRG4, NEBL, NECAB3, NECTIN4, NEDD9, NEIL2, NEK11, NEK8, NEMP2, NEO1, NES, NEU4, NEURL1, NEURL2, NEUROD1, NEUROD2, NFATC2, NFE2, NFIL3, NFKBIA, NFKBIZ, NGF, NHLRC1, NHSL1, NHSL2, NHSL3, NIBAN2, NID2, NIN, NINJ1, NIPAL1, NKAIN1, NKX2-3, NKX3-2, NLE1, NLRP3, NMNAT2, NOA1, NOCT, NOG, NOS2, NOTCH1, NOTUM, NOXO1, NPAS3, NPEPPS, NPHP4, NPPA, NPTN, NR1D1, NR1H4, NR2F1, NR2F2, NR4A1, NR4A2, NR4A3, NR5A2, NRARP, NREP, NRG1, NRK, NRP2, NRROS, NSDHL, NSUN3, NT5C2, NT5E, NT5M, NTHL1, NTPCR, NUDT12, NUDT19, NUDT2, NUGGC, NUP42, NXN, NYX, OASL, OBSCN, OCSTAMP, OGA, OGFOD3, OGFR, OGFRL1, OIT3, OMA1, OMG, OPHN1, OPN3, OPRM1, OR14C36, OR14J1, OR8U1, ORC2, ORC3, ORC5, ORC6, ORMDL3, OSBPL3, OSBPL5, OSBPL9, OSER1, OSGEPL1, OSGIN1, OSGIN2, OSTN, OTOA, OTOF, OTUD1, OVCH2, P2RX7, P2RY10, P2RY12, P2RY13, P2RY6, P2RY8, P3H4, PACS2, PAG1, PALLD, PALM2AKAP2, PAN2, PAPSS2, PAQR3, PAQR7, PARD6B, PARN, PARP8, PARP9, PARVG, PAX2, PBX4, PCCB, PCDH10, PCDH11X, PCDH18, PCDH19, PCDH7, PCDH8, PCLO, PCMTD1, PCSK1, PCSK6, PDCD1, PDCD1LG2, PDE10A, PDE12, PDE1A, PDE1B, PDE3A, PDE4B, PDE4DIP, PDE5A, PDE8A, PDGFA, PDGFB, PDGFRB, PDK4, PDPN, PDRG1, PDZD2, PELI2, PELI3, PEX11A, PEX6, PFKFB2, PFKFB3, PFKFB4, PFKM, PFN4, PGAP1, PGAP4, PGAP6, PGBD5, PGD, PGGHG, PGPEP1L, PHAF1, PHETA1, PHEX, PHGDH, PHLDA1, PHLDA2, PHLDB2, PHLPP1, PHOSPHO1, PHTF1, PHYHIPL, PID1, PIEZO2, PIF1, PIGB, PIGN, PIGQ, PIGU, PIK3AP1, PIK3C2B, PIK3CD, PIK3CG, PIK3IP1, PIK3R1, PIK3R6, PIM1, PIM3, PIMREG, PIP4K2B, PIPOX, PIWIL1, PJVK, PKDREJ, PKIB, PKIG, PKN3, PLA1A, PLA2G4A, PLA2G4B, PLA2G4E, PLA2G7, PLAU, PLB1, PLBD1, PLCB2, PLCD3, PLCG1, PLCL1, PLCL2, PLD3, PLEK, PLEKHA2, PLEKHA7, PLEKHG1, PLEKHM1, PLEKHM3, PLEKHN1, PLEKHO1, PLEKHO2, PLK2, PLK3, PLPP1, PLTP, PLXNA1, PLXNB2, PLXNB3, PMEL, PMEPA1, PMS1, PNKD, PNPLA7, PNPLA8, PODXL, PODXL2, POF1B, POGLUT1, POLA1, POLE2, POLE3, POLE4, POLQ, POLR1A, POMC, POP5, POPDC2, POU2AF1, PPA2, PPARG, PPARGC1A, PPIP5K2, PPL, PPM1A, PPM1L, PPP1R3B, PPP1R3C, PPP1R3G, PPP1R9B, PPP2R2C, PPWD1, PRDM1, PRDM8, PRDX6, PRELID3A, PREPL, PRICKLE2, PRIMA1, PRKAB1, PRKAR1B, PRKCH, PRKCQ, PRKCZ, PRKD3, PRKG1, PRKG2, PRKX, PRLHR, PROB1, PROCR, PROSER2, PRPF38A, PRR7, PRRT1B, PRRX1, PRSS23, PRSS35, PRSS36, PRTFDC1, PSAP, PSD, PSMD13, PSMG3, PSPC1, PSTPIP1, PSTPIP2, PTCD2, PTCH2, PTGDR, PTGER2, PTGES2, PTGS2, PTPN2, PTPN22, PTPN3, PTPN5, PTPN6, PTPN7, PTPRB, PTPRC, PTPRE, PTPRG, PTPRK, PTPRO, PTPRS, PTPRU, PTTG1IP, PUDP, PUSL1, PXDC1, PYGB, PYROXD1, R3HCC1, R3HCC1L, RAB11FIP1, RAB15, RAB17, RAB30, RAB32, RAB37, RAB38, RAB39A, RAB40B, RAB9B, RAC2, RAD51, RAD51AP1, RADIL, RAI2, RALB, RALGAPA2, RAMP3, RAPGEF1, RAPGEF3, RAPSN, RARRES1, RARS2, RASA3, RASAL2, RASD1, RASGEF1B, RASGEF1C, RASGRF1, RASGRP3, RASSF1, RASSF3, RASSF5, RASSF6, RB1CC1, RBFA, RBKS, RBM12B, RCAN1, RCAN2, RCSD1, RDH10, RECQL5, RELL1, RELT, REPS2, RERG, RESF1, RET, RETREG1, REXO4, RFC1, RFC2, RFLNB, RFTN1, RFX2, RFX5, RGCC, RGS1, RGS10, RGS13, RGS18, RGS19, RGS2, RGS20, RGS3, RGS4, RGS7, RGS7BP, RGS9, RGSL1, RHBDD1, RHBDF2, RHOB, RHOBTB3, RHOC, RHOD, RHOQ, RHOU, RIC8A, RIMBP2, RIMS4, RIN3, RIPK2, RMDN2, RNASE6, RNF145, RNF157, RNF182, RNF19B, RNF207, RNF213, RNF24, ROBO2, ROPN1L, ROR1, RP9, RPA2, RPAP2, RPGRIP1L, RPS6KA1, RPS6KA2, RRM2, RSAD1, RSPH1, RSPO2, RUMY1, RUNX1, RUNX2, RUNX3, RWDD3, RXFP1, S100A12, S100A14, SAMD4A, SAMSN1, SAT1, SATB2, SAXO1, SAXO2, SBSPON, SC5D, SCARA3, SCG2, SCG3, SCIN, SCLT1, SCN4A, SCN5A, SCNN1A, SCNN1B, SCNN1D, SCRN1, SDC2, SDC3, SELP, SEMA3A, SEMA3B, SEMA3C, SEMA3D, SEMA3F, SEMA4B, SEMA4C, SEMA6C, SEMA7A, SEPTIN12, SEPTIN8, SERGEF, SERINC1, SERINC2, SERPINB10, SERPINF2, SERPINI1, SERTAD2, SESN3, SEZ6, SFRP4, SFXN2, SFXN3, SGK1, SGPL1, SGSM2, SH2D1B, SH2D3C, SH2D6, SH3BGRL2, SH3BP1, SH3BP2, SH3BP4, SH3D19, SH3GL3, SH3GLB2, SH3KBP1, SH3PXD2A, SH3PXD2B, SH3RF2, SH3TC2, SHANK3, SHISA4, SHISA9, SHMT1, SHROOM3, SHTN1, SIDT1, SIDT2, SIK1, SIPA1L2, SIRPA, SIRT3, SIRT5, SKAP2, SLA, SLAMF1, SLC11A1, SLC12A2, SLC12A4, SLC12A5, SLC13A3, SLC15A4, SLC15A5, SLC16A3, SLC17A9, SLC1A6, SLC22A23, SLC23A1, SLC24A2, SLC25A15, SLC25A30, SLC25A43, SLC26A11, SLC26A2, SLC27A1, SLC28A3, SLC2A1, SLC2A11, SLC2A14, SLC35D2, SLC35E4, SLC35F3, SLC37A1, SLC38A2, SLC38A3, SLC39A11, SLC40A1, SLC41A3, SLC43A2, SLC44A3, SLC44A5, SLC46A2, SLC46A3, SLC49A3, SLC5A3, SLC5A7, SLC60A2, SLC66A1, SLC66A3, SLC6A17, SLC6A8, SLC7A7, SLC9A2, SLC9A5, SLC9A9, SLC9B2, SLCO2A1, SLCO2B1, SLIT3, SLX4IP, SMARCA5, SMIM18, SMIM45, SMOC1, SMOX, SMPDL3B, SMPX, SNAP29, SNCB, SNCG, SNTB2, SNX33, SNX5, SOCS2, SOCS3, SORBS3, SORCS1, SOX11, SOX13, SOX2, SOX5, SPAG4, SPATA13, SPATA20, SPATA6, SPECC1, SPEF2, SPINT1, SPIRE1, SPIRE2, SPMIP2, SPNS3, SPOCK1, SPOCK2, SPON2, SPP1, SPRY1, SPRY2, SPRY3, SPRY4, SPSB1, SPSB2, SPTBN2, SQOR, SQSTM1, SRC, SRSF3, SRXN1, SSBP2, SSC4D, SSTR4, ST3GAL1, ST6GALNAC2, ST6GALNAC3, STAT1, STC2, STEAP1, STEAP4, STK16, STK31, STK32C, STK39, STMN1, STRADB, STRBP, STRN4, STS, STUM, STX2, STX3, STYK1, STYXL1, SUCO, SUGP2, SULF1, SULT2B1, SUPT7L, SUSD1, SUSD4, SVOPL, SYCP3, SYDE2, SYK, SYNE1, SYNJ2BP, SYPL1, SYT17, TAB1, TACC1, TACC2, TACR3, TADA2A, TAF1A, TAF8, TAL1, TAMALIN, TARS3, TASL, TASOR2, TBCD, TBX2, TBX6, TBXAS1, TCAP, TCF7, TCIRG1, TCP11X2, TDP1, TDRD15, TDRKH, TEC, TEDC1, TEF, TEKT5, TEN1, TENM2, TENM4, TENT5A, TENT5D, TERT, TESK1, TET1, TET3, TEX2, TEX30, TEX9, TFDP1, TGFBI, TGFBR2, TGIF1, TGM2, TGM4, TGM5, THADA, THBS1, THEMIS2, THNSL1, THOC3, THSD1, THSD4, THSD7A, THUMPD2, TIMCC, TIMMDC1, TIMP2, TIMP3, TINCR, TIPE1, TJP2, TJP3, TLCD2, TLE3, TLE4, TLL2, TLR2, TLR3, TLR5, TLR7, TM2D1, TM4SF19, TMA16, TMC7, TMCC3, TMCO4, TMED3, TMEM116, TMEM119, TMEM130, TMEM132E, TMEM141, TMEM150B, TMEM154, TMEM17, TMEM179, TMEM220, TMEM229B, TMEM254, TMEM278, TMEM42, TMEM51, TMEM53, TMEM61, TMEM63B, TMEM63C, TMEM64, TMEM80, TMEM86A, TMEM8B, TMSB4X, TMT1A, TMTC1, TNC, TNFAIP3, TNFAIP6, TNFAIP8, TNFRSF13C, TNFRSF18, TNFRSF8, TNFSF10, TNFSF13B, TNFSF15, TNFSF8, TNIP1, TNK2, TNNI3K, TNR, TNS1, TOB2, TOM1L2, TOR2A, TP53INP2, TP63, TPD52, TPPP3, TPST2, TPTE2, TRADD, TRAF1, TRAF3IP2, TRAF3IP3, TRAK1, TRAPPC2, TREM2, TRHDE, TRIB1, TRIB2, TRIL, TRIM2, TRIM25, TRIM36, TRIM37, TRIM42, TRIM54, TRIM59, TRIM63, TRIP11, TRMT13, TRMT5, TRMU, TRPM1, TRPM5, TRPS1, TRPV2, TRUB1, TRUB2, TSC22D1, TSEN54, TSPAN13, TSPAN15, TSPAN18, TSPAN7, TSPAN8, TSPEAR, TSPO, TTBK2, TTC12, TTC33, TTC38, TTC9, TTF2, TTLL2, TTLL9, TTYH3, TUBA1A, TUBA1C, TUBB2B, TUBGCP2, TUFT1, TXK, TXNDC16, TXNRD1, TYMS, UBA6, UBALD1, UBB, UBE2H, UBL3, UBTD2, UBTF, UGCG, UGP2, UGT2A2, ULK1, ULK4, UMOD, UMODL1, UNC13C, UNC13D, UNC5C, UNC5D, UNG, UPK1B, UQCC1, USP18, USP28, USP53, UTP25, VASP, VCL, VILL, VIM, VIP, VPS36, VPS37B, VPS39, VPS41, VSIG4, VWA1, VWDE, WASF3, WDFY3, WDFY4, WDPCP, WDR19, WDR53, WDR59, WFIKKN2, WHRN, WIPF3, WIPI1, WIPI2, WNK2, WNT16, WNT5B, WNT9A, WRNIP1, WWTR1, XDH, XG, XKR6, XPA, XPNPEP1, XRCC5, XYLT1, YBX3, YPEL1, YPEL2, YPEL5, ZAP70, ZBTB21, ZBTB47, ZBTB7B, ZC3H11A, ZC3H12B, ZC3H12D, ZC3H14, ZDHHC1, ZDHHC12, ZDHHC14, ZDHHC16, ZDHHC3, ZDHHC4, ZFAND2A, ZFAND5, ZFP36L1, ZFPM1, ZFYVE1, ZFYVE27, ZFYVE28, ZGPAT, ZIC2, ZNF202, ZNF217, ZNF346, ZNF366, ZNF385B, ZNF503, ZNF512B, ZNF516, ZNF518B, ZNF521, ZNF711, ZNF804B, ZNG1A, ZPLD1, ZYX
Column: mmc6.xlsx-Sheet3-Unnamed_18

Paper: PMC12747202
